Paper: PMC10724634
Source: Rummagene, which extracts columns of genes from supplementary tables. Genes are given as human symbols even where the study used another organism, and not in the table's order.

Column: FSN3-11-7605.nxml--Groups
Caption: and G8‐fed CM recorded a significantly improved deposition index compared to their counterparts (Table **5**)  Homeostatic model assessment of Beta cells function (HOMA‐B), homeostatic model assessment insulin resistance (HOMA‐IR), homeostatic model assessment insulin sensitivity (HOMA‐% S), and disposition index (DI) of the experimental ratsValueG1G2G3G4G5G6G7G8
Genes (6): GPANK1, PRB3, MSH5, CLIC1, C6orf47, BAG6
